Paper: PMC6710266
Source: Rummagene, which extracts columns of genes from supplementary tables. Genes are given as human symbols even where the study used another organism, and not in the table's order.

Column: 41467_2019_11704_MOESM4_ESM.xlsx-S3-Unnamed_8
Caption: There were 91,279 patients with diabetes. In our GWAS for this group we identified **3**  Supplementary Data 3
Genes (29): HBB CARMIL1 SLC22A2 TPPP TRIM31 PRKAG2 H1-1 TPRKB DAB2 SHROOM3 BCAS3 HLA-DRA SLC34A1 PIP5K1B HLA-B NFATC1 PDILT ARG1 GATM C2 WDR72 AGPAT3 UNCX OR2B2 DCDC1 CPS1 TRIM27 RAI14 UBE2Q2

Column: 41467_2019_11704_MOESM3_ESM.xlsx-ST2-Unnamed_2
Caption: trans-ancestry analyses, the majority of variants replicated in CKDGen (n = 567,401; Supplementary Data **2**)  Supplementary Data 2
Genes (94): PRKAG2 YY1 SDCCAG8 PIP5K1B A4GALT OR2H1 PPARG SHH GCKR SORL1 NFATC1 FGF5 FGFR3 PKD1 FBXL5 DAB2 DACH1 SLC47A1 CASP8AP2 SLC34A1 MYPN LACTB RAI14 PMF1 POR CPS1 TRAP1 OVOL1 DOCK7 ETNPPL SERTAD2 ARNT HOXD1 UNCX RAI1 LIMCH1 NFE2L2 KCNQ1 CYP1A1 INO80 PCK1 DYDC2 ZNF713 CIMIP6 EPB41L3 NEB USP38 BCAS3 NRIP1 SS18 DCDC1 SNX4 LDB2 ZFHX3 SHROOM3 SIPA1L3 TPPP C2 TFDP2 NIBAN1 UBE2H RERG SIMC1 CRISPLD2 ALMS1 IKZF2 LRP2 PDE1A GGT7 NT5C1B-RDH14 TMEM239 CEP89 ARL15 AFG2B PHTF2 TSPAN9 SPATA7 RSU1 PDILT ERBB2 SLC9B2 UBE2Q2 PPM1J SLC22A2 PRAG1 ZNF165 LARP4B SLC15A2 WDR72 MTX1 L2HGDH SUGP1 MAFF CYP24A1

Column: 41467_2019_11704_MOESM6_ESM.xlsx-ST5-Supplementary_Data_5_Significant_kidney_S-PrediXcan_results_for_transethnic_eGFR_and_stratified_by_diabetes_status
Caption: the healthy kidney eQTL reference described by Ko et al.21 (Fig. 2, Supplementary Data **5**)  Supplementary Data 5
Genes (44): NRIP1 C1QL4 DCDC1 NIPSNAP2 ENTREP1 ARL16 HFE NXPH4 ASAH2B FGF5 KNG1 RNF152 AP3B2 SPRYD4 MANBA ARNT WHAMM SNUPN ANGPTL3 BST2 FAM153A KLHDC7A RGS14 SPIRE2 USP24 RNASEH2C PRADC1 SYNGR3 COL9A3 TPRKB ZFP57 MYH7B SHROOM3 TMEM125 UBE2Q2 FAM47E G6PC2 SF3B2 EEF1AKMT2 IQCN AFG2B NARS2 UBD PRXL2A

Column: 41467_2019_11704_MOESM5_ESM.xlsx-ST4-Unnamed_8
Caption: Supplementary Figs. 2 and 3. The top six hits were near UMOD (p = 2.**4**)  Supplementary Data 4
Genes (84): ASTN2 CYP1A1 WDR72 GCKR SLC6A13 MRTFA SLC47A1 NT5C1B-RDH14 FAM53B MRPS21 SLC34A1 A1CF HBB LIMCH1 ALMS1 YY1 MAS1L FBXL5 BCAS3 NFE2L2 E2F3 NFATC1 SLC9B2 TTBK1 RERG LRP2 LACTB GAB1 PKD1 SHROOM3 DCDC1 NIBAN1 CASP8AP2 TMEM60 SNX4 DACH1 PRKAG2 DAB2 UNCX A4GALT MAPRE3 EIF2S2 NRG4 SIMC1 ETV5 SUGP1 MYPN ARL15 FBXL20 INO80 TPPP CYP24A1 HFE KCNQ1 GLS2 SIPA1L3 PSPH FGF5 INHBC PDILT CEP89 NRIP1 ARNT PIP5K1B PTPN14 PPM1J TFEB KLHDC7A SLC22A2 STC1 CIMIP6 MTX2 SLC8A1 SHH MAFF RAI1 LARP4B TRIM69 INA CPS1 NCOA6 DPM3 HEATR4 DDX1

Column: 41467_2019_11704_MOESM2_ESM.xlsx-ST1-Unnamed_2
Caption: Of the **1**  Supplementary Data 1
Genes (118): SIMC1 H1-2 CYP24A1 DCDC1 MAU2 ZNF165 RAI1 FAM53B PDE1A PMF1-BGLAP RALY KLHDC7A MAFF INO80 DACH1 CRISPLD2 EPB41L3 TFDP2 SLC15A2 A1CF PPARG A4GALT DPEP1 RREB1 C2 PDILT DAB2 SLC34A1 SHH PSPH SERTAD2 SDCCAG8 IFT38 PLCB1 POR SLC22A2 KCNQ1 NEB NARS2 BCAS3 CASP8AP2 ADGRF4 DYDC1 TET2 ADAMTS7 TMEM239 AGPAT3 SS18 UNCX YY1 ARL15 TPM1 CYP26A1 QSOX2 MTMR3 CEP89 OR2H1 FBXL5 LARP4B SLC9B2 SNX4 NRIP1 TTBK1 L2HGDH TPPP OVOL1 CPS1 TMEM60 HOXD1 ZFHX3 SHROOM3 CDKAL1 SPATA7 NFATC1 ARG1 LIMCH1 PKD1 RAI14 ETNPPL IKZF2 CYP1A1 PRAG1 SORL1 NOS3 USP38 NT5C1B-RDH14 AOPEP UBE2H GLS2 GCKR SLC47A1 DOCK7 TAF5 FGFR3 NIBAN1 MTX1 TFEB LRP2 PTPN14 MRPS21 ETV5 MYPN STC1 NFE2L2 MAMSTR CIMIP6 WDR72 WDR87 PPM1J ASTN2 PIP5K1B SLC8A1 MRTFA ALMS1 NRG4 SLC6A13 RERG RPL21
